Paper: PMC12463615
Source: Rummagene, which extracts columns of genes from supplementary tables. Genes are given as human symbols even where the study used another organism, and not in the table's order.

Column: fonc-15-1655438.nxml-Table_2-Breast_cancer_subtype
Genes (6): CD163, CD4, CD68, CD8A, FOXP3, STIM1
